Paper: PMC5601130
Gene lists read by software from the paper's tables and supplementary files (Rummagene). Names were converted to human gene symbols, whatever the organism studied; row order is not kept.

Column: oncotarget-08-60173.nxml--Gene_symbol
Caption: qRT-PCR was performed using human primers Table **1**  List of primers for qRT-PCR assayGAPDHβ-actinTks5N-WASPCortactinMMP9MMP14MMP2MMP1PIK3CASRCRhoARhoCRAC1AFAPCoffilinIntegrinCDC42
Genes (11): AFAP1 CDC42 GAPDH MMP1 MMP14 MMP2 MMP9 PIK3CA RAC1 SRC WASL
